Gene lists read by software from the paper's tables and supplementary files (Rummagene). Names were converted to human gene symbols, whatever the organism studied; row order is not kept.

Genes (92): ARRDC3, ATG12, ATP2C1, BAG2, BAG3, BNIP1, CANX, CARS1, CASP7, CCPG1, CD38, CEBPG, CEP43, CEP57, CHORDC1, CSNK2A2, DAP3, DDIT3, DDIT4, DEDD2, DNAJA1, DNAJB1, DNAJB6, EDEM1, EIF2AK3, ERP44, FBXO30, FTH1, FTL, FXR1, GABARAPL1, GCLC, GCLM, GOT1, HERPUD1, HMGCS1, HSF2, HSP90B1, HSPA1A, HSPA8, HSPA9, HSPH1, HYOU1, IFRD1, MAFG, MANF, ME1, MTHFD2, NFE2L1, NFIL3, NFKBIZ, NQO1, NQO2, PDIA4, PIR, PMAIP1, PSAP, PSMA1, PSMA3, PSMB1, PSMB2, PSMB7, PSMC2, PSMC4, PSMC6, PSMD1, PSMD11, PSMD12, PSMD14, PSMD2, PSMD4, PSMD6, PSMD7, SAT1, SEC24D, SEL1L, SELENOK, SERPINH1, SETX, SHC1, SIAH2, SOD1, SQSTM1, STARD4, TMX3, TSC22D3, TUBG1, TXNIP, TXNRD1, UBE4B, USP14, WARS1
Column: pone.0007538.s008.xls-Supplementary_Data_2-Unnamed_8
Caption: ATF6, XBP1 and CHOP, revealing four distinct categories (I–IV) with characteristic TFBS compositions (see **Data S2**)  Overlaps among stress-related genes between apoptotic and non-apoptotic conditions with characterersitic TFBS information.(0.23 MB XLS)  Click here for additional data file

Paper: PMC2760443
